Paper: PMC9705293
Gene lists read by software from the paper's tables and supplementary files (Rummagene). Names were converted to human gene symbols, whatever the organism studied; row order is not kept.

Column: 41467_2022_34990_MOESM3_ESM.xlsx-Up-regulated_in_DM_patients-Gene
Caption: identified by scRNA-seq. Intriguingly, nearly half of DEGs at each stage were metabolism-relevant (Fig. **1**)  Supplementary Data 1
Genes (2145): DNAJC5B TUBA3C NR1H2 NDUFS6 CFAP36 ZNF396 DNAJC28 TTN TMED9 B4GALNT3 PSMD11 DZIP3 LMAN2 PEX11B TXNDC9 ANKRD45 CBARP USP1 ALDH1A1 NPHS1 JRKL ACTL7B MRPL30 GPR39 TAF12 TNP1 EPC1 AP1M1 KDF1 RIBC2 REEP1 CEP57 YJU2 LDHC ABT1 C1orf74 ZNF230 CPNE1 TMEM217 MCF2 TF IZUMO4 RCC1 SF3B1 BEX3 LAMA4 ANKRD54 CABS1 CCNB2 NFIA ECI2 E4F1 TECR TSTD2 GMPR GATA2 DHX36 SDAD1 CCDC136 ZNF26 EDRF1 SRRM2 PRPF4 ATP6V1E2 GSTA1 EXD1 CYP4X1 EFEMP2 TRIM21 GIGYF2 PSMC5 HOXC11 RNFT1 CSPP1 COQ8A TRAPPC3 RFX5 CCDC54 GBF1 NKIRAS2 KPNA6 RTF1 TOB1 SAMD13 EMC10 ECHDC2 FKBP1A LRRC37A2 TPH2 FBXL12 KIF3A HGFAC FAM221B CHCHD6 DNAAF1 RWDD2B COX7A2 SIRAL1 CD82 MAGEC2 SPINK2 ZNF227 CPPED1 FBXO21 BTBD9 PLCZ1 DST GRIK5 IWS1 SDE2 KCTD19 SPAG8 CIMAP1C HSPB7 C21orf58 CYP4V2 EIF4G3 RBM19 PYM1 CITED1 NCKAP5 CYB5R2 HMGN5 FBXO32 C6orf62 IGF2BP3 DPF2 CCT6B SLTM THEMIS2 MAPRE3 EPHA4 KLHDC9 ZNF506 TEKTIP1 SNX2 CIBAR1 MFSD12 KLHL26 PHF7 CFAP298 CACNB2 GREM2 PDE6D MPHOSPH8 PARP1 SETD6 RPUSD3 ATP2B2 AURKAIP1 PPP2R1B MRPS6 PDRG1 SPRR4 PLEKHB2 TMEM232 DRC1 ZMYND12 RNF138 THAP8 CFAP77 TOX4 ENO3 SPMIP5 MPDU1 EZR SPATA16 NUP93 COPZ2 HSPA5 SDHC LCLAT1 PIERCE1 MORC1 CRYBG3 NME8 TMCO2 MYO18B CCDC38 PIWIL1 ZAN RGS5 CCDC166 CIMAP2 ACTRT2 ZNF483 ANAPC13 GABRA3 FHAD1 FAM171B SLC25A4 STAMBPL1 SYP THRAP3 SHCBP1 PDGFC ANXA2 PAIP2B ZNF75D GEMIN8 TTC1 ADAM2 PRRG2 N4BP2L1 PSMB6 CPEB1 APOBEC3C STXBP5L PPM1K RASGEF1C UTRN SKIC8 PKD2L2 ZSCAN12 CHGB GARIN3 TM9SF2 HOXB3 RCL1 NKRF ZNF568 BUD23 OR7E24 DDX20 TUFM PPP1R2 CYP3A5 ITGA3 TSPAN2 POMP DNAI4 ARL2 ANKRD36C PLTP THSD7A MRPL44 PTPRN2 S100Z ARL4A FTO ZFAT SPATA32 RAD51AP1 PEF1 ACSL1 FANCC ITGA6 ASXL2 SFR1 SMIM10 LCA5L RFTN2 TBC1D3D SLU7 PCM1 DGKE CD320 IFRD1 KRABD1 SMIM36 PIGBOS1 DIP2C PAN3 SPAG17 MYCBPAP CHTF8 CYLC2 NMRAL1 BTC ROPN1L GABRA4 BAG4 PSMC4 SPATA17 TCF23 OVOL1 PDYN NSFL1C NUCLEOLIN ALAS1 SERF2 SIRAL2 STK4 CDKN2D EIF3C CDRT4 HCFC2 NBN SUPT16H ACTL7A WDR18 ATAD2 RDH11 GALNT8 IQCF1 PHACTR2 FARSA NDC80 BEX2 TNIP3 DDX19B WDR87 TRIM6 GPT RNF181 ZNF233 YPEL1 ZIM2 CALM3 ZC3HC1 RNF146 COPE RHBDD3 SH3TC2 SERPINF1 C19orf25 TRIB2 EIF4A2 H3-3B SEPTIN14 DNAH12 DYNLRB2 SEC14L1 DRC11 OGDH CFAP410 CIB2 CDK18 DHX9 SAXO4 RDX JPT1 SCIN DDOST CCDC171 POM121L12 TMEM97 ZNF622 PCP2 SPATA31A1 SRPK2 GSS PPP2R2C DNAJB9 SCRG1 MPI CCNO AXDND1 PFN4 FAM117B HMGCL RC3H1 SLC5A1 ENDOV LANCL2 PRKAR1B SLC39A6 PSAP ARL13B XIRP2 C3orf18 CEP131 CCDC14 PRR30 RNF149 WFS1 ROPN1 KIF5C TMEM140 KBTBD7 SLC5A3 TNK1 ZKSCAN5 RTN4IP1 RNF113B MRPS10 REDIC1 DERA OBSL1 NRDC KIAA0586 MTPAP CDC42EP4 EVX1 MLST8 HIF1AN PPP1R7 CILP2 UROD LNP1 SLC67A2 RNF32 ELOA2 HNRNPH2 CEP350 ENOX1 SYNE2 REXO5 PTRHD1 ELP2 ZSWIM2 MLF2 TMEM53 DMRTB1 PRM1 MBD5 TBX22 TTC19 POLQ CWC15 CPA5 GOLGA6B ARL6IP1 BORCS6 HMGCS2 EIF4H CAVIN3 MYOT DGCR6L BNIP3L ACTR2 TIGD4 LPP RPL39L GPR135 ACADS ZNF79 GPX4 ST13 TAX1BP1 CAPNS1 TSPAN16 GNG2 EDARADD ADSS1 PEX11G SPINT2 KLHL36 PSMA4 MED19 AKAP1 MAPK13 PRKAG1 DACH1 MORN3 BBX SKP1 MRRF TRPM8 CKAP2L GMPR2 MTRFR TEKT2 PRND DIAPH3 CCDC89 LEO1 KIAA1586 ZNF93 ILF2 GABARAPL1 ATP5IF1 NELFA SAT2 GNL2 FAM186A HENMT1 LYST PSTPIP1 IMPDH2 CAPZA1 RNF20 DUSP15 CDK5 PDXK BBS4 APEH SLC2A14 TTC29 H2AJ LRRC23 PLEKHJ1 ZBTB49 TUBG1 CTNNA2 DDX50 TCEAL6 TFB1M SRSF6 PRR13 TMEM150A CCDC124 METTL14 DNALI1 DRC5 CCDC196 NPHP1 PIBF1 LGMN SMIM12 HIPK1 POMT1 ZNF548 C1orf141 CCDC141 TIMM13 TUBE1 SHTN1 TSR1 CASP8AP2 RAB13 NDRG2 DCAF4L2 PFKP MGME1 SMIM14 CATSPERE DNAI3 STOML1 AGPAT2 TUBGCP2 NCALD PCDHB14 SENP1 TMEM130 TNIK HSPA4L DRC2 LRRFIP1 SPARC TDG C3orf22 TRAPPC6A SNAP47 PDCD6 DCAF4L1 H3-3A SNTG2 NBPF1 PROSER3 APBB3 DDX25 NEFM TANGO6 LYAR DNMT1 ABCF3 PKD1L1 SINHCAF CINP FBXW10 PGGT1B WDR4 ANKRD62 SIM1 TIGIT RPL7 ARPC5 PEMT TTC5 SUN5 SPEM1 SBNO1 TSGA10 RBMXL2 ETV1 ZBTB43 SLC7A4 REC114 PMPCA HERPUD1 INHBA UACA HNRNPH3 BPIFB1 PLK1 GAPVD1 YTHDC1 RPS9 KCNH6 ARMC6 ATXN7L1 RRP7A FAM81B ZBTB32 MPPE1 SPDYA EWSR1 SERPINA5 TRIM37 SLC68A1 VPS54 PBK ZKSCAN3 SMC4 ALKBH7 SPEF2 FHL5 FNDC11 SRSF7 DECR1 ZNF98 TUBA3E BUB3 LOXHD1 ART5 CDK12 ADRM1 MBNL3 LSMEM2 CFAP210 MYO10 LEMD1 PDIA3 CEP85 CDCA3 DNAJC30 ASL BANF2 NABP1 UQCR10 ITGA5 CTNNBL1 PAH CELSR3 DHX29 SPCS2 RPL10L ACAD9 CDHR2 ANO1 TEX36 LEKR1 CTAGE1 MAP4 SNW1 SIRT2 C2orf68 EHMT1 CABYR SOX5 MPC2 RETREG3 CEP290 DPEP3 PCDHB6 ARIH2 CACUL1 NECAP2 ISLR2 EXOSC4 PRICKLE1 PP2D1 BCAN CEP128 RUVBL1 ERICH3 ELOF1 MROH8 ZNF394 ZGLP1 METTL23 VAMP2 LRRC27 LIN52 PPIA NEK10 NDUFAF1 CFAP43 SMC3 USP35 PPP1R14A IFT57 SZRD1 SLC9B1 AKAP19 SREK1 USP2 CCDC185 ZNRF4 THUMPD3 GPANK1 SLK LRRC18 CHST13 KIF9 TRIM17 ADAM18 NOP58 CHRM3 QNG1 KIF2B FUS RAB11FIP1 LRPAP1 ANXA3 OR14A2 ZNF766 BOLL KLHDC3 SLC22A2 CIAO3 BCCIP PTPN2 WNK3 ABHD18 CFAP97D1 CATSPER3 ABHD1 PWWP3B PSMC3 CCDC175 GZMA FAM187B MTRF1 TEX51 PSMA8 NSUN3 ENO1 GTSE1 HIRIP3 POTEE GTF2F2 PNN MTIF2 PSMD8 THSD7B NDUFAF3 KXD1 LYRM9 MSRB1 FAM216A HMGB4 CLIP4 GOSR2 SON LMBR1L AHCY DPCD ANKRD30BL BCKDHB ARPC2 ACAP2 ZSCAN10 FBLL1 LRRC3B ZNF732 NME5 PPP2R3A GOPC ZNF440 UPB1 TMEM60 ZNF768 TLK1 SPAG6 SYCP3 GSTM3 DNAJC10 SYPL1 HNRNPF DEFB119 ATP6V1F GLB1L HTATIP2 NYX FARP1 DCAF5 SRA1 LUZP1 TDP2 PDZK1IP1 LTV1 YEATS4 PEX12 C2orf92 XRCC6 DNAJB6 PRKAB1 HACL1 THAP9 LRRC59 TMEM11 CATSPERT TMIGD3 CCDC27 SEMA3B SAMD15 TP53TG5 FAM13C ISOC2 CFAP251 UBXN11 PELO CST8 ENSA KLB RNF216 PSMG1 GTPBP8 ZNF76 C2orf81 FAM193B ZNF324 GJA8 NDE1 NAPRT MTF1 CCDC134 CLIC1 SEPTIN6 HOOK1 GPC6 MED8 CRAT CDC40 DDB2 CNTN4 AP2B1 PMFBP1 TMEM86A SART3 TSSK1B DNAAF11 ZW10 LHB SAP18 PTK7 ARL1 SMYD4 PCNA DZANK1 SRPRA VPS35 KEAP1 PROK2 NUTF2 AP1AR GSPT1 PSMD13 RNLS ELOVL3 PCCB BLOC1S6 ADCY10 CRISP2 KRI1 MOCS3 SPATA25 TIMM23 DNAH17 WARS2 EPHB4 IL17RC FCHSD2 RNF133 CFAP54 PTCD2 PSMB7 TUBA3D MPP7 ADAMTS17 OXCT2 PBXIP1 URGCP PCSK5 BRAF TTC16 DHRS7B FANCD2 MYL6 B3GAT2 SP140L NMT2 CCDC70 FBXL2 SPART NCAPH NRBP1 CLU CSTPP1 ZNF577 NUDT9 LAMP3 IL5 C8orf74 AATF HNRNPM INTS11 RFX4 ADAD1 UPF3A ACADM RAD18 ENY2 PCF11 GAA DSN1 TSKS LGALS7B SERBP1 ZNF670 TSPYL4 TMEM63B SNX27 DARS1 AURKC CIP2A EXD2 C17orf100 AP1M2 PCNT ACTR8 GGTLC1 SULT1C4 DPH7 SRP14 SLF2 SPOP FKBP4 CCDC174 CEP19 PLP1 CCNL2 G2E3 TWSG1 TES PLSCR2 ZRANB1 CDCA5 ERICH2 CACNG3 DENND2D SIGLECL1 BROX CDK20 MED4 PIAS4 UBAP2 CNTLN ELP5 TEX55 PMVK CRYZL1 CDRT15L2 PRPF31 TNFAIP6 DRICH1 NHLH2 ZBTB16 GNA15 DHRS4 ZNF454 RTF2 CAPN8 TEX30 ZFYVE21 SLC28A3 SPTY2D1 CCNH SLMAP RNF128 CLIP1 CLGN FDXACB1 DDX1 RNF183 DDX24 AARSD1 ENKUR GCNT3 WDR93 GPATCH4 CAPN11 ZNF641 C8orf48 IFNGR1 CDH2 TTC7A TPP1 ST8SIA2 ARHGAP10 PLIN3 N4BP2L2 CLDN11 CALCOCO2 TSLIG3A EFR3B TSPYL1 SELENOV PSME3 MAPK4 MCRIP2 IGLL1 FGA KRABD5 TEAD4 IP6K2 RASSF1 RDH14 CEP97 MYO6 CD55 SAMD4A NKAPL PIAS1 PSMA7 UBQLN3 RNF141 ISG20L2 C20orf141 ELL IGSF11 NELFCD PRPF38B TCOF1 TMTC3 POU5F2 MAEA GALNT18 CBX1 CETN1 CCDC15 SYN3 SLC35F6 RAB5C WDR46 EIF3A HMCES ALAD SMOX THG1L BAIAP2L1 B3GALT4 FBXO39 CEP63 EFCAB11 RIMS3 TRIM14 COLEC11 PDHA2 ALDH1L2 STYXL1 DEPDC7 SAYSD1 FAM236D DNAJB8 PPM1G SHOX2 ZNF773 MED21 ZNF675 COMP CYRIB IK DNAL4 UQCRC1 MUC6 TMEM190 ZNF408 BPIFA3 SNTG1 LRIF1 AKAP13 CENPC CDKN3 MRPL51 B3GLCT COX5A UBR4 ZMYND15 SEPTIN12 TIMM50 HMBOX1 RNF6 SLC31A2 CD2BP2 C18orf54 PON3 SELENOT SGCG ZRANB2 EBP ZFAND6 FSIP2 IHO1 ACSF3 MRPL21 ZNF714 LMNA DSG1 CHURC1 ACTL9 FOXL2NB TMEM225B BARD1 MIS18BP1 ARL16 VRK3 ELOVL4 CNTRL PDS5B CHP1 SMC2 C6orf118 XYLT2 ARID5B C10orf120 TUT7 STAT5B TIMM9 MIX23 IFT81 ZNF134 SETX COPS5 RASL11B QRSL1 TCTN1 TAF2 LYZL4 ZNF154 CIMIP2C MTX2 REEP4 UBE3B PIH1D2 TRIM36 CSRP1 ZNF691 TNXB HAS1 TSACC PRPF40A LAMTOR1 CPED1 IFRD2 RCCD1 MYOM2 MRPS18B SGTA TBPL1 LCOR H2AZ1 DRC3 SRRM5 GPATCH2 SMIM2 OPTN ZC3H14 ZC3H11D EEF1AKMT4 MIS18A PTGFRN DYNC1I2 TSPYL6 SLC25A31 NUDCD2 DNAJC4 ADAM21 SMIM22 USP11 WIPF1 TMEM202 DRC10 GNG7 CCDC112 TOPORS MTIF3 MRPL34 TJP3 SERPINB8 LIMS1 PPP1R11 SCAPER ZNF543 BACE1 FAM209A TCEAL3 ELMOD3 USP37 HMGB1 FSCB HOMEZ FKBP6 LRRCC1 CHTOP EIF4E ABRA TULP4 CIMIP2A CCDC121 PPIE MYG1 CMTM3 ODF4 BZW1 ZNF326 TSN IL13 CCP110 NUDT19 GARIN6 AHNAK2 ELOC PHF14 FKBP3 GATA4 HSPA2 PMM2 CEP162 CDCA8 DNAAF8 STIP1 CDCA4 SUMO1 OLIG1 FAM221A EPPIN SQLE FLII IMP4 MAP1A SYCE1 ADGRL4 GARIN4 CRIPT DRG1 CDRT15 FSD1L LRRC46 PHOSPHO1 ATP6V1E1 CCNT1 LAMTOR5 DNAJC2 NLRP14 CPAP HNRNPK ACTR1A INKA1 GABPB1 ARAP2 TXLNA POLD2 CCDC146 REXO2 SAE1 NCOR1 C4orf46 NOP56 UBE2L5 SURF2 APOLD1 AP1G1 IGSF5 PTTG1 TRMT61A SAFB2 SLC25A5 GPHRA RBM8A ODAD2 TDRD1 GGA1 CHD1 TBC1D22B ZWILCH BRICD5 UQCRFS1 TPR PLCE1 SSBP2 SDK1 USP8 S100A16 TRIM59 PBX4 ACTB TERB2 MRPS15 SHCBP1L PTGFR IQCF2 RTN4 MGAT4D AIFM2 AQP7 ACP1 ELOVL1 FBXW4 GK2 PSMD4 BRD2 RAB31 NUP42 HLA-DRB1 ANKMY1 IDH3B SAXO1 CCDC192 CDC123 CCDC42 TRAF2 ATP6V0A1 IFI27 SELENOS KLHL10 TARS2 WBP2 ZBBX MRPL4 DNAI2 RSL1D1 HELZ TNFAIP1 LARP1B STRN3 ODF2 BRD8 NRXN2 TMEM101 ADGRA3 RAD51AP2 ZNF787 ACAT1 ARL9 CYTH2 CHCT1 MARCHF3 ZNF354B UBXN2B GLIPR1L2 REXO1 REEP6 ASGR1 FATE1 NOL4L JMJD6 CA3 SNAPIN TP53I3 FAM117A CXXC5 WBP4 PTTG1IP SF3A3 RPGRIP1 PGAP6 HAUS1 GGNBP2 TRIM55 SLC25A2 RNF25 PMS1 CDKL2 PENK PSIP1 DUS2 ORMDL1 RABL2B POLD4 ABRACL TRIM69 IFIH1 TOM1 FAM174B PEX16 SPAG16 AARD ATF6B SPATA31H1 KIF27 HNRNPC NAGS HIC2 LAPTM4A THNSL1 GRINA RMND5B FBXO44 RSPH10B SCGB1D4 HYLS1 GPATCH3 RPP25L YIF1B KIF20B KDM5A FBXO38 TAF3 NCEH1 PCIF1 ENAM TRIT1 TATDN3 ZNF16 LIMCH1 CBFA2T2 ASF1B MMP3 ANKRD7 TMEM63A PDLIM4 G3BP2 MYLK ITFG2 PAFAH1B2 GANAB CEP152 GET3 ZSCAN26 RHEBL1 MTUS1 GSTZ1 THAP7 CIRBP GOLGB1 H4C3 TMCO5A TRIM11 WDR48 SRPK1 SULF1 NOSTRIN GPHRB TNP2 ZBTB38 FDXR RB1CC1 APH1B PPP1R36 POLR2E AMZ2 KRT72 KLHL35 DCTN3 FAM236A NARF UBE2D4 UBXN4 EXO1 DYDC1 CCDC62 TMEM132D NOC3L SYT2 SLC31A1 TTC27 EDEM2 SGO2 TBCC NHLRC3 GOLGA6L22 TXLNB TYMS WWC2 COASY CBX5 CISD1 ZNF280B DNAH11 ARMC2 CALM2 IQCC RPL18A NUF2 POLE3 PAFAH2 TOE1 NEMF MPV17L2 HSP90B1 RBM17 SMC1B FAM181A AEN TSR2 TEX44 ATP5F1B CELF1 MCRS1 NDUFA8 CBR1 BAZ2B TOX PHLPP1 GNA14 PALB2 FRMD1 TDRD6 CCDC68 KLF5 PPP3R2 HS3ST6 ASRGL1 ZBTB5 FKBP2 CCDC34 NSA2 APOBEC3G DPP8 TRIQK PDE10A GPR4 WASF2 MTO1 ANTKMT SOX30 ISY1 PGK2 ZBED8L PSMD12 POFUT4 BORCS5 FAAP24 DAPK3 PCDHB5 DEFB123 TBC1D3B FAIM2 KIF4B ADPRS CATSPER4 DYNC2I1 ADAM29 WRAP53 AHCTF1 MFAP1 DMRTC2 CYP19A1 ZNF81 CENPK RABIF CFAP53 CST9L TNPO1 TYRO3 CCDC83 CNBD2 SLC29A1 TK2 TTC39A GATA5 ZBTB41 MDH1B CWC25 QKI SKIL ZMYND10 COXFA4L3 WNK1 CASQ2 TDRKH GLI2 RSPH6A DIO2 SNRNP35 TBC1D10A UNK APOBEC3F ALK AAAS SPSB2 DAW1 SPACA7 AZGP1 CCDC154 ARHGAP26 G3BP1 PEBP1 CSTF2T NEK4 RNF168 CDADC1 CCDC110 CSRP2 NR4A2 TKTL2 GPD1L GTSF1 C1orf56 LETM2 FILIP1L PGAM5 PRORP THOC6 SMC5 ZNF608 COMMD1 MRPS31 GTF2F1 POLR1F RSPH3 XRCC5 SLIRP HARBI1 SOD2 XAB2 CAST QTRT1 SPIRE2 METTL22 TADA2A CCDC138 SHPRH MORN2 PCMT1 PJA1 ADAT1 MUC20 CCDC87 TCP11 FIP1L1 TEKT5 ZNF226 CDK5RAP2 CEP72 TARBP2 CCDC82 SDHA GRAMD2B LDHAL6B RBM6 IFT122 DKKL1 DAZAP2 ARL4D DBF4 CDR2L C12orf43 CHORDC1 RAE1 SORCS2 CTSL RO60 AP5S1 ZNF99 EXOSC9 SPACA9 RNASE1 GOLGA6L6 ARMC3 RELB DYNLT2 CEP126 BAG2 EIF5AL1 CMTM2 SEMA5B CFAP45 EIF3I YWHAQ HLTF IZUMO3 HNMT MIIP SSMEM1 TSTD1 TSG101 LAYN LGALS1 H1-2 GBP2 ZNF823 TRA2B OAZ2 FASTKD4 RPA2 PMF1 CDC23 PYROXD1 ANTXRL TMED10 ANKRD36B JMJD4 SUPT4H1 CDK1 ATF5 ZNF552 C9orf78 ADTRP CNTNAP2 COL20A1 PLB1 DNTTIP2 GRID2 NELFE CIMAP1A PCBD2 DMAP1 DNAAF10 L3MBTL2 ATP6V0D1 MICAL3 GPATCH11 AURKA USP16 SLC44A2 RTP1 SPECC1 AAMP H2AC1 BAAT APLF HDAC7 MBD4 EMC7 YLPM1 BLCAP R3HCC1 FBXO24 VSIG10 PCDHA9 FAM204A AXIN2 DDX27 RNF151 SLC25A44 MLYCD MYH14 UTP4 MISFA MTCH2 CNOT7 TOP1 NRIP3 DCAF13 PAAF1 HPCAL1 KRABD3 BRD3 CDC7 SGCA HDLBP DKK3 IFT74 SPMAP2L NUDT6 WDR37 CCT6A MARCHF6 SAFB CUL5 STPG1 MORN1 TUBB4B CAPZA3 SLC16A1 MBTD1 CEP95 TMEM143 PDHB FAM209B ANKRD10 GON4L KCNAB2 UQCC2 ESR1 PHAX LRTM3 MYH7B ASB2 FKBP7 GARIN1B PRDX5 UBAC2 CLK3 STRADA TYSND1 SMPD2 LYL1 C10orf143 FBXW7 PHF5A RPF1 KDM4D DDX43 STRA6 TENM2 TRIM68 DNAJC14 ZWINT ZPBP2 TMCO6 SUPT20H PIP5K1A ZC2HC1C RNASE3 CDC27 TMEM269 STX17 GOLGA6L2 PSMD6 TIMP1 ZFR ARRDC5 CFAP276 FBLN2 OR3A1 NPM1 MRPL24 SNAP91 LIG1 HOPX MEA1 SC5D GTSF1L EIF5 THYN1 VGLL4 DCST2 AREG TRIML2 TRABD TCP11L2 TMEM270 TEX48 FGF18 TRAFD1 HMOX2 POTEC UQCC1 AK9 ARMC8 TMEM231 PMM1 HOOK2 C16orf78 ATP5F1A TTYH2 ARGLU1 EPN2 ASTN2 AKAP12 GALT MINDY2 DNASE1 PXYLP1 KCTD20 C9orf43 CFAP141 LYPD4 WDR5B EEF2KMT ARL14EP THAP5 WAPL DBF4B GCAT CAPG YIPF2 CYB5D2 RAB11FIP2 TCEAL5 TCTN2 TPM3 MAEL ANKRD36 TNPO3 ZNF716 DXO FNDC4 SF3B2 INO80C POC5 GSTA2 ANKRD12 BEX4 TCP10L CEP70 GOT1L1 MRPL54 ZIC4 KPNA2 EFHB C22orf31 PTPN1 G0S2 POLA2 WDR54 GRHPR MRPL28 RIC8A CIMIP6 MAP1LC3A GLT6D1 GALNT15 SPATA31F1 SLC30A4 HORMAD1 CDC20 TULP3 GTPBP4 EFCAB3 MRPS9 CDC42BPB CETN3 GAS6 NOSIP LRWD1 SRRM1 MLH3 ABCF2 BIN1 FNIP1 EFHC1 SNRNP40 HAS2 MED20 KIF2C CAMTA2 RNPC3 MRPL45 BOD1L1 C9orf57 ZNF35 RNF8 GHITM PPFIA2 GATD1 MACROH2A2 ANKRD26 POMZP3 POLR1E INHA ZNF689 PTPN7 KIF5B FSCN3 STMN1 CCDC18 RYR2 HEMK1 NCOA1 POP4 RSBN1 HDAC5 KNCN CEP68 ST3GAL4 ALDH6A1 TEX53 FBXO43 DBT GARIN2 PPP2R2B SRSF5 PLEKHB1 ZNF830 HOATZ SPATA4 MRFAP1 SPACA3 STK31 ESCO1 CNBP PHF3 MANBAL NUDC MS4A6E PSMB5 OSBPL8 CEP295NL USP44 UCHL5 SLC35G5 SLC52A3 HILPDA TAF9 RNF144B CYP1B1 TSPAN1 GOLGA6A SPMIP9 ACP2 CHIC2 RBM46 CENPF SCAMP3 LRRC56 TNRC6B TIMP3 TPI1 CLOCK PPP1R10 CPNE8 DHX58 KMT2E CFL1 KCNV2 CTSA HIKESHI TIMMDC1 CD244 BTF3L4 GTF2A2 ZNF347 SYNGR4 CLSPN NRBF2 SMUG1 CALD1 S1PR2 CEP295 SNAPC2 MLF1 LRRC34 MTNAP1 TTF2 CNIH4 P3H4 UBE2I SECISBP2 MNS1 SPATS1 RSPH1 PYGB ACRBP LELP1 SLC1A6 MICAL2 CIAPIN1 TTC4 SRPRB PRM3 NMNAT3 PCDHA7 C11orf42 NDUFS2 COPS6 CIMIP1 PRL GNL3 SLC4A1AP TCF25 LIMA1 IRGC BPNT1 ATP5PB GCA WARS1 ZNF212 TYW1 NCSTN AZIN2 DDIT3 SPATA46 RPGRIP1L WBP2NL ZNF662 CAMLG FGD6 DOLK ADAD2 COX5B C10orf62 MTPN METTL2B MMS19 ODAD4 PRM2 PPP6R1 SFI1 SP140 BRDT CMAS ABCB1 DHODH RTL10 APOA1 HSFX4 TBC1D32 FAM234B EIF5B CCDC30 HIGD1A IQGAP2 DCAF12 SPATA20 PABPC3 RUBCN RAD23A DDX39A UBC ZNF33B MED27 CEP164 HSP90AA1 TENT5C IL23R PGM2 ICA1 TPD52L3 GAGE12H ZNF600 RNH1 ZNF683 C5orf63 RER1 TTI1 TCEAL2 LARS1 USP30 DKK4 CCDC181 KIAA1210 ZSCAN23 HNRNPR DDX28 CCT3 ASAP2 MDFI C19orf18 HMGB2 RUVBL2 PUF60 MT-ND4L SHMT1 ZNF285 ROPN1B GAR1 PYCR3 PTPRT RUNX3 SMIM1 NKX3-1 WASL ECHDC1 FAM229B ZKSCAN4 CCER1 FAM24A CCDC91 NIPSNAP3A BTNL8 RNF114 NINJ2 DDX19A ZNF800 APMAP MORF4L1 SCD5 DCAF12L2 KLHL27
